Paper: PMC6971273
Gene lists read by software from the paper's tables and supplementary files (Rummagene). Names were converted to human gene symbols, whatever the organism studied; row order is not kept.

Column: 41598_2020_Article_57467.nxml--Ensemble_Gene_ID; 41598_2020_Article_57467.nxml--Gene_Symbol
Caption: In total, 48 DEGs with adjusted p-value < 0.**1**  Differentially-expressed genes that have overlap with other schizophrenia-related studies (Fisher exact test, p-value = 0.00021)HGFPRRT2EGR1PIK3CDC11orf87TLR3PLEKHH2EGR3
Genes (8): PIK3CD, EGR3, PLEKHH2, TLR3, HGF, EGR1, C11orf87, PRRT2
